Gene lists read by software from the paper's tables and supplementary files (Rummagene). Names were converted to human gene symbols, whatever the organism studied; row order is not kept.

Genes (10): DOCK2 NCKAP1L ITGA4 PTPRE PYHIN1 CD180 IL2RG ST8SIA4 SLAMF8 PTPRC
Column: Table_2.xlsx-suppl_table2-Unnamed_1
Caption: MCC values via Cytohubba and constructed a network based on the top 10 genes (**Supplementary Table S2**)  The MCC values of the top 10 genes in the green module  Click here for additional data file

Genes (8): IL2RG NCKAP1L MRC1 SLAMF8 TLR4 PTPRE DOCK2 CD80
Column: Table_4.xlsx-Sheet1-All_primer_sequences_used_for_human_samples_in_this_study
Caption: 2−ΔΔCt method according to the manufacturer’s protocol. All primer sequences used are shown in **Supplementary Table S4**  All primer sequences  Click here for additional data file

Genes (1517): NR1D2 PPARG ST7L NKG7 TIGD2 STAM2 PREX1 COQ3 HLA-DQB2 SLCO4C1 TOGARAM1 MYO1F MMP9 ESRRG TMED6 RHOBTB3 KCNJ10 HLF ATL2 DAB2 PANK1 IQUB ZMYM4 ECHDC1 GRAMD1C GCNT2 SNX20 TRAF1 RIDA TMEM168 GLYATL1 CYB5A TMEM92 SWT1 MGST2 XPR1 TEX30 SFXN1 RASSF2 B4GALT6 RAC2 IGSF6 DEF6 TIAM1 SELENOP C5orf24 SDHAF3 ZFAND1 SLC12A2 SLC2A2 NDUFB9 ANKS1B IDO1 AKNA CRABP1 CLEC2B MTX2 ARRDC3 LZTFL1 BTBD16 ACMSD ITGAX SLC11A1 SGK3 BLZF1 EEF1E1 CWH43 IL32 IL31 GLUD1 CCDC148 TNFSF8 CAPN7 IFT56 ZBP1 FZD3 PPIP5K2 PLPPR1 RNF14 FAM162A IL2RB TP63 TRPV2 CARNMT1 RTL4 SIM1 BRD1 TFDP2 SYPL1 PRPH IL12RB1 ATP23 DPH7 RIOK3 ABCC2 PRDX6 THAP2 GGH SLC7A9 GUF1 QDPR TNFSF14 OCRL SH3BP1 LRRK1 BBS10 SELENOI DLG1 CCDC185 RNF125 LSM14B NUDT12 TBX21 LEAP2 CBR3 RALYL SETD9 CADPS2 HIBADH COX7A2 DEPDC7 APOH UQCR10 SULT1C2 IDH1 ASPA FAM227B GAPT ZBTB46 SPATA31D1 NIT1 PSMB10 NDUFA9 SLAMF7 KLHL23 MSH3 AP1AR HNF4G C1GALT1 SLC30A6 OCIAD1 ABCD2 TSNAX BCL2L14 ETFA SGCB MGST3 ACAD11 PUS10 CYP39A1 CCR6 NCEH1 CYP20A1 MAOB ATP6V1H RUNX1 ARHGAP9 SEC24B TMTC3 TFB2M IARS2 RPE CD22 CACNB2 NUDT18 CA13 KIAA1586 TTC21B DERA DMGDH SLC19A2 MFAP3 THNSL1 TASL WDR72 LILRA1 PDE8A MAN2B1 VPS13A TNFRSF12A SNX27 LILRB4 LYSMD3 CNTN4 SELE LARP4 NFATC2 GIMAP6 CRYZL1 LAMTOR5 FHIT ARSK TARP PPARGC1A SLC38A5 H3C12 PACRG ABCG2 SLC26A7 APOM CENPN IRF1 FBXO8 MFNG RASGRP2 CXCL11 CD244 GATM UPP1 ITGAM LACTB2 CCNC ATP6V1B2 FMO1 TRAF3IP3 UBR3 PKD2 HLA-DOA PPP1R18 VAMP4 TADA1 C6orf136 NDUFC1 VOPP1 CCR7 ZYG11A ENPP5 C12orf42 NDE1 PDE10A ITGB2 FABP1 SLC16A9 CA2 UGT2A1 EGF MYB BCKDHB LYZ LMNB1 INPP5D MS4A1 RAB18 NARS1 PNPLA8 RHOT1 CFAP69 SIKE1 MTTP GFM2 FRK PDE4B DARS2 TMEM37 CD5 LAIR2 ATP5F1A LZTS2 CLEC17A RANBP9 NLRP1 MICB KL MIA2 SLC25A36 CELF2 WFDC12 CLEC2D NCKAP1 PTPN22 ARL8B DOCK10 FAM78A DARS1 CACHD1 WASL OSGIN2 CD38 SUCLA2 TXK TGFB1 ARHGAP25 SERPINA5 GABRA2 KLHL32 PARVG LRRC40 S1PR4 ASAH1 TMEM154 GOLT1A TIMM17A COX11 CLDN8 SNX13 RAB10 PRC1 NOX4 TBC1D8B PLS1 KGD4 DERL3 DUS4L CYP4V2 TAP1 SNX14 MRS2 RAB29 DNASE1 METAP1 NSRP1 MTARC1 CHCHD4 RPS6KA6 FOLH1 DCUN1D4 RABGGTB PSMD6 LPCAT4 CD2 USP46 GBA3 EIF1B PTER CD274 NR1H4 GPR146 FMO4 CLDN10 MCM5 CD163L1 CAPZA2 MRPS35 MRPS25 SUCLG2 PLCB3 DCBLD1 GZMH GMNN PRKAA1 CXCL9 IL2RG CD209 CMBL PAQR7 NCKAP1L TLR10 ANXA9 MANEA PRKAG2 UBOX5 PRMT9 ST13 FMNL1 TAPT1 ACSS3 C1QC MXRA7 FAM151B PDHB NDUFA6 KCNA3 PRMT2IP EIF4E TRAF3 GLS LYPD3 PANK3 PPP2R3A RASA3 SLC22A4 PSMA2 CD79A CEP43 TCF7 YAE1 SFXN4 GJB1 ARV1 TNNI3K SLC30A5 ANKS4B GRK6 CMC2 EOMES PREPL AGXT2 KCTD13 STXBP4 RBKS TPSD1 CCL5 JAML RNPS1 LAG3 SUGCT ACAA2 PLAC8 SLC22A13 BBS7 PDZK1 LILRB1 OSBPL9 CCNG1 LAIR1 SUPT7L MORN2 CHRM1 FANCF MSRA IRF8 ADH5 HCST KBTBD3 ENPP3 EYA3 ZDHHC15 UGT1A9 FBXO3 RCHY1 TIMMDC1 KLHDC2 GGTA1 BET1 LPXN TMEM71 LRPPRC NCR3 MOB1A RUNDC3B PVALB NREP NBEAL1 TMEM156 C3orf52 TOR1AIP2 GRSF1 WDR35 B3GALNT1 WARS2 RIPOR2 TMC6 PIK3R5 RINT1 P4HA2 SAR1B ELMO1 DYNC1I2 ORC5 NTN5 NFATC1 AMDHD1 GOT1 PKP2 GNA15 NAALADL2 SLC36A2 MRPL22 SLC71A1 NECTIN3 FAM110A CD1D PSD4 ADA FZD5 ALDH9A1 FCN1 LAPTM4A SAP18 RNF11 ABCB1 SPATA4 LAGE3 SLC13A1 STAT4 PPM1A SMPDL3A ATP6V1G3 GGCX PTPN6 ELF4 CD247 LAMP2 ABHD10 FAABTP SYNPO SEPSECS GALK2 VEPH1 PDIA6 MME IKZF3 MACIR SLC2A3 NME7 LCN6 PHKB ARHGAP10 UBA5 JAK3 CTSG ZBTB44 TRMT61B RHOH ODR4 UFSP2 CD101 PDE1A ATP5MC3 MBTPS2 CTBS CIMAP3 CLCN5 RHOG OLA1 SH3YL1 NSUN7 SCRN3 AGMO HACE1 XCR1 EIF1AX BTK MAOA CCT4 MTFR1 PTGR1 MCOLN3 CMTM8 ICAM1 MKKS RNF152 KCNJ15 BMAL2 CRIPTO NT5DC1 CISD1 PRLR ALS2 ADH6 GHR FCRL1 SLC4A4 MGST1 ANO10 TSPAN6 SLIT2 CAMK1D PDCD1LG2 KYNU MRPS10 FERMT3 PRKAB2 DET1 ESD UBASH3A FGF9 DTWD2 HSDL2 DNAJC16 IL15RA C5orf15 GRAP2 KCNJ3 AKTIP DPEP2 GTPBP10 ZNF385D FER RAVER2 GSDME GMIP NQO2 ATP5MG KCTD3 BIVM RAB1A ATP6V1A HRG CROT PPA2 CD300LF TSGA10 TCL1B HSPA6 NCAPH MTCH2 XYLB TMEM184C GSTA2 KLRD1 DNAAF11 SLC22A5 SLAMF1 DEPDC1B AFM PTPRE CXCR3 CD96 IPO11 NAPG CDKL2 PALS1 ETFDH SLAMF8 SHMT1 ARHGAP30 MRTFA UGT2B7 CRYZ KIFAP3 TIGIT RAB2A TFPT EVX1 MOB1B RGMA SSBP1 SPAG16 CHST11 SLC22A24 DZIP3 PHEX TMEM106B GSTA3 SIRPB1 FGD4 SLC16A6 FLI1 CDC37L1 PGRMC2 FRMD8 IL27RA SMYD4 SUCLG1 MYO6 CCNB1IP1 COMMD8 SLFN5 POLR1B CD4 ARHGAP28 GNPAT ACSL5 DNAJC5B SERPINI1 CD3G PIGW DCPH1 ORC3 CDC25B REEP5 AK9 LGR4 GNPDA1 APOBEC3D RAB27B SIGLEC1 RAB37 ZMPSTE24 UGT2A3 SLC3A1 CCL22 DLAT MFN1 ZDHHC2 SLC35A3 BMPR1A KLHDC4 METTL15 MGAM CLTRN PTAFR RIMOC1 DDX1 MAP3K8 HIVEP3 RNF128 RTN4IP1 PGRMC1 ANKRD46 MOCS2 NDUFS1 PLEK TUBE1 PPBP ABCB10 MYOD1 ZNF385B TRMT10A ELAPOR1 ADGRE1 REM1 PAICS SLC22A2 GAD1 PYHIN1 GFI1 USP45 POU2AF1 CGAS SLC30A9 TUBAL3 RPP14 DIO1 RUMY4 EFCAB6 HDAC9 TRMT11 MEI1 AMN1 CSF2RB IFT22 HCAR2 CDC73 HSPE1 AOAH HAVCR2 MESP1 LDLRAD4 HOXA4 PXMP2 CLRN3 CTSZ GZMB PAH AKR1C3 RUFY3 SLC25A3 SIGLEC6 DNAJC6 PYCARD UGT3A1 BKGD CST7 SP140 EMP3 ST7 ERLIN2 ITGB3BP ACKR1 ANGPTL6 SNX7 CD8A DNAJC19 SUCNR1 C1QB ALDH3A2 NDUFAF4 PRR11 KCNJ16 TIMM21 THAP6 LAX1 TUBA4B SHOC1 NMNAT3 ZYG11B KCNK1 FCRL6 ZFYVE9 TMEM174 KLRK1 MPC1 NELL1 NFKB2 RBM45 GK PRDX3 ORC4 RNF13 POU2F2 DAPP1 AZGP1 NIPSNAP3A SH2D2A BPHL GPR155 BBS12 TCP1 TMEM25 TNFRSF1B DCST1 AFG1L PCYOX1 SLC35A5 FGR ACOX1 SLA IL18RAP RAC1 SLC17A1 RTCA NOS3 SLC19A3 PTPRCAP ARL15 CORO1A FBXO28 MDH1 ASB15 TAGAP SLC35D1 FAM135A ACO1 CPEB2 GLYAT EMC2 BACH2 STXBP3 KMO BNIP3 PTGDR GPR174 EPHX2 ALDH8A1 IGFL2 RTTN RNF212 NLGN1 SLC23A1 PPP1R21 LIFR RASSF5 GBP5 RMND1 PNP CTLA4 ARHGEF2 CBR4 TOX2 CMA1 ACAT1 DAD1 CEP128 AADAT ADRA2A CDKL1 HLA-DQA2 HEPACAM2 MRPL35 LCAT ATP5F1C TMTC4 SLC35F5 AMD1 GLCE ZZZ3 KRIT1 TNIP3 MAP4K3 ABI2 USF2 SLC5A11 NUP62 NME5 FANCC SLC25A46 CD52 TET3 SCML4 LRRC25 OXSM TRHDE UQCRB GRHL1 RGS1 DMXL1 STX7 ZMYND12 PIK3CB CD84 UMPS GSTA1 RTN1 ITGB7 TM7SF3 TRPM2 GHITM ATP2A3 AASS SLC5A12 CD80 SCP2 LCLAT1 TYMP CIAO2A SASH3 CEP70 BATF LEPR ITK UBE2D4 APOL3 BUB1 TNPO1 ARK2N DCTN6 BBS9 MIXL1 EFHC1 MRPS22 FGGY UCP2 FOLR2 RHBG SLC25A40 DNAI7 METTL5 GCNT4 LRRC37A3 SCOC KLHL8 POLR2K SH2D1B ARHGEF1 CYP26C1 HCK TOMM70 DNAI4 EGR2 C5 TLR7 SERINC1 LARP1B TACO1 PIK3CG CDS1 SIGLEC10 SMAP2 RMDN2 PZP PAQR4 HLA-DOB BTLA CD33 PTGER3 TMEM33 IBTK CYP3A7 WDR77 ZNF276 CD3D MMUT BIN2 PEX1 IRF4 GPX3 PECR CD40LG SLC47A1 DNMT1 PDE1C LAMTOR3 FGF2 DGKA CD40 ACSL1 POLI EHHADH SIRT5 VAV1 SLC60A1 FBXL5 NKIRAS1 NLRC4 GIMAP7 PNPLA4 TIMM8B ACE2 SLC44A3 RELL1 ZFP36L2 ISG20 IFT88 FPGT CAT CDC50A WDSUB1 IFRD1 WDR17 GOLGA7 ABCD3 RNLS TMPRSS2 ACAP1 SLC38A6 HOXD10 MICU3 WDR19 GZMK FBXO15 LDHB SGMS2 VTA1 NNT SOSTDC1 LANCL1 TBCE UNC13D TLL1 PRF1 SDHB SLC39A9 SERAC1 SLC25A13 NAPEPLD RGS16 INTS12 BIRC3 SLC39A14 NDFIP2 ITGA4 IL10RA CPLANE1 CRLS1 EPB41L5 MIPEP ESM1 ITGA6 MRO CHPT1 UPP2 ABCA5 SLC1A4 HPGD H2BC5 ABHD18 ARL3 ISOC1 PIK3R4 ARF4 SCN2A WARS1 ATP6V1C1 TMC8 SAMD3 TMEM67 SMAD5 DYRK2 ITGAL PRKCB WAS MMADHC CLYBL STX12 ABHD6 SIPA1 PTS AK3 LSP1 AGAP2 STARD3NL ZNF639 NMRK1 MFF GDPD3 PEX11A SLC10A2 SCIMP IL4R MSMO1 ANKMY2 CSPP1 HSPA9 USP40 DUSP5 FCRL5 FASTKD2 HOXA9 PPP2CB SLC10A4 HADH TNFAIP3 ZAP70 CCSER1 PIK3C2G NARS2 PIK3CD TMCO1 FKBP11 CHM CTSW EIF2A ATP8B2 MICALL1 ODC1 CD3E FYB2 CCR4 ACER2 IFT70A CPSF1 DOK2 LRBA ATP5IF1 NIT2 AIG1 MCCC1 EPCIP PRDM1 BHMT LRIG3 ARHGAP45 ST6GALNAC6 TESPA1 SPEF2 TRAPPC8 C5orf22 KANSL1L STAB1 AHCYL2 MRPS23 HAO2 GPSM3 MIMS1 SLC30A8 PLEKHF2 SLC5A10 GPR171 RNF103 NLRC5 ST3GAL6 TCAIM TRAT1 ARL4C PLEKHO2 DPP4 PRKCH C1orf162 CLEC10A RAP1GAP BLK BTN3A2 IL16 ADCY7 APOBEC3F SECTM1 CD180 HIPK3 ADAM19 KDELR2 CCDC51 EGR3 CYP3A4 ADGRG5 COPS4 SELPLG SLC30A4 SLC37A2 CTSV CIPC NADK2 GK5 ST8SIA1 THRB ADA2 MIER2 EPM2AIP1 SYNJ2 FPR1 F11 PDE4D CD300C P4HA1 PKN2 SIT1 DCLK2 DYNC2LI1 SELENBP1 PSTPIP1 VPS45 XPO7 POT1 COPS8 TBC1D19 SENP2 LAMP3 MMAA ENPP1 FDX1 AASDHPPT AP5M1 GPR132 LYPLA1 LILRA4 LILRB2 APOO DNAI3 WASF1 RTN4 CRTAM CSK GZMA CNIH1 DPY19L4 PPCS ATP5PB GRPEL1 PEX3 FYB1 PLG CD6 ENPEP GCLC PPP2CA TMEM171 CD48 BCL2A1 EVL ELMOD2 MPC2 CNIH4 KIF2B UTP4 GRAMD1B USP2 EFNA1 GADD45A MFAP3L KLRG1 TBCK ZRSR2 SLC2A12 ACTR10 ARRB2 TMEM207 TBC1D7 SLC9A2 PRKAA2 FCMR TSPAN12 PDHX PLCB2 SIDT1 TMEM14C PIGB TINAG LMBRD1 MRPL47 STK10 CD5L LRRC19 HDDC2 FASTKD3 MIPOL1 FANCD2 ACADSB CKAP2L IVNS1ABP ANGPTL3 CD69 GNLY CRACR2A MAPDA LCP1 ZFYVE16 ADAM15 TM9SF2 PIM2 SLC17A5 MRPL32 CD72 LOXL3 STEAP1 PTPRT MOB3A TMEM14A DGKD ADHFE1 TDP2 TRPM7 ENTPD5 CLEC7A MAT2B IL1B DAO AIM2 IKZF1 GBE1 NUP54 HS6ST2 ABCC1 BTD GPR137B BMPR1B SLC33A1 PBLD TMEM59 ALDOB ANKRD9 CXCL13 CPNE3 CNTNAP1 SMARCAD1 PNPT1 DUSP11 SEMA6D NDUFB5 TMEM68 HAT1 CFAP68 OPN3 RAB3A APBB1IP CACNB4 SLC16A12 L2HGDH IL1RN FGD2 KLHDC10 PLSCR4 SMPD3 UGDH CTH DLD SLC25A16 PSAT1 STPG1 SCIN CD37 APOBEC3G SLC16A4 CARD11 TFPI EIF4A2 SC5D C1QTNF7 RCSD1 ICOS LAT STK33 CLHC1 FAM13A TMEM128 RWDD4 HAPLN3 SLC7A11 VPS37A BCL11B RUBCNL PKMYT1 CAPS2 ANO5 KIAA0825 DOCK2 PLCL1 FOS LCK CCNA2 ARL6 MRPL42 WDFY4 ACSM2B RRAGD ATP13A3 TMIGD1 SH2D1A XYLT1 MAT2A SPIB TPRKB CIITA SLC18B1 KCTD6 CCDC136 ALOX5 ACTR3C RUNX3 MCEE IL33R SUPV3L1 FMO5 TNFRSF21 SENP8 STEAP2 CRIPT SLC7A7 HELQ TNFRSF17 CLIC4 KLK1 UNC50 CERKL CDK7 SLC7A13 P2RX5 CYSTM1 MAP4K1 NLRP3 ATP6V0D2 LCP2 CARF SCCPDH MYO9B SMIM19 PSMD14 CLDN12 HMGCR GIPC2 TCTN1 CFP HNMT KLHL6 DSG3 CDH9 SSX2IP SYCP3 EPS8 SH3BGRL3 DOCK8 P2RY6 CD27 LYPLAL1 NPR3 TPMT IL21R FBXL16 ECI2 NELL2 MAPK6 HSD17B11 PSPH DENND11 IYD CHI3L2 SCN7A IGLL5 CERS6 PPP2R2A EBI3 S100B MAN1A2 FCRL3 PHYH LMBR1 PIGK SLAMF6 GFM1 DGKB HSPA4L CLEC9A CYTH1 ITM2B TRMT1L LST1 KNG1 COXFA4 SLC38A11 LTB TNFRSF9 ZNF296 EPM2A THEMIS2 NCOR2 CD28 HOMER1 PER3 ARSF ANXA7 ACVR1 PTPRC SNX4 UQCRC2 ACADM TNFAIP2 MRPL44 DDC MOSMO NMD3 LRRC8C PCNX4 TMEM237 LDAH TUBB2A LY9 DECR1 FH MAPK10 SH2B3 TSC22D4 RADIL UGP2 CCDC69 HACL1 TMEM116 WDFY3 FRMD3 TLE6 P2RY10 GPR160 TSPAN32 TRAPPC13 MTA3 FXYD5 ACOT13 TMEM17 TMEM161B SH3RF1 BDH2 ATP1B1 HIBCH CD46 VWF FASTKD1 GPR3 PTPN7 SERPINA6 CYTH4 IFNG FTH1 MTRR KLKB1 SLC23A3 ITPR3 TOM1L1 ATP5F1B
Column: Table_1.xlsx-suppl_table1-Gene
Caption: genes are displayed in volcano plot in Figure 1A, and DEGs are listed in **Supplementary Table S1**  DEGs in GSE138043  Click here for additional data file

Paper: PMC9012444
